Paper: PMC12048530
Source: Rummagene, which extracts columns of genes from supplementary tables. Genes are given as human symbols even where the study used another organism, and not in the table's order.

Column: 42003_2025_Article_8104.nxml-Table_1-Target
Genes (9): BRD9 AR STAT3 IRAK4 SMARCA2 BRAF BTK MDM2 BCL6
